Gene lists read by software from the paper's tables and supplementary files (Rummagene). Names were converted to human gene symbols, whatever the organism studied; row order is not kept.

Genes (6): BAG6 C6orf47 CLIC1 GPANK1 MSH5 PRB3
Column: 41598_2025_Article_18623.nxml-Table_2-Group

Paper: PMC12443971
